Gene lists read by software from the paper's tables and supplementary files (Rummagene). Names were converted to human gene symbols, whatever the organism studied; row order is not kept.

Genes (21): ATF3, BATF2, CD248, CXCL10, EPSTI1, IFI27, IFI44, IFI44L, IFIT1, IFITM3, ISG15, LAMP3, LRRN3, LY6E, MMP28, RBPMS2, RSAD2, SERPING1, SPATS2L, TTC21A, XAF1
Column: fgene-10-01142.nxml--Gene
Caption: gene expression microarray study of 190 SS patients and 30 controls were shown in **Table 1**  The top 20 up-regulated genes and 10 down-regulated genes identified in the gene expression microarray study of 190 SS patients and 30 controlsEPSTI1LOC400759IFI44CXCL10FLJ20035XAF1RSAD2TTC21ALY6EIFI44LLAMP3ATF3SERPING1IFITM3ISG15BATF2DNAPTP6IFI27IFIT1MMP28RBPMS2LOC644532LOC650761LOC389816CD248HS.567460HS.449276LRRN3

Paper: PMC6863930
